Source: Rummagene, which extracts columns of genes from supplementary tables. Genes are given as human symbols even where the study used another organism, and not in the table's order.

Genes (8): ADGRG1, ADGRL2, BDKRB2, F2R, FZD1, FZD3, FZD7, GPRC5B
Column: pone.0091519.pdf-0-GPCR

Genes (20): ADGRB2, ADGRB3, ADGRG1, ADGRG7, ADGRL2, CELSR2, CHRM3, CHRM4, CNR1, CXCR4, EDNRB, FZD6, GABBR1, GPR171, GPR19, GPR37, GPR82, HRH2, QRFPR, TDO2
Column: pone.0091519.pdf-6-Unnamed_0

Genes (363): ACKR5, ACTB, ADCYAP1R1, ADGRA1, ADGRA2, ADGRA3, ADGRB1, ADGRB2, ADGRB3, ADGRD1, ADGRE1, ADGRE2, ADGRE3, ADGRF1, ADGRF3, ADGRF4, ADGRF5, ADGRG1, ADGRG2, ADGRG3, ADGRG4, ADGRG5, ADGRG6, ADGRG7, ADGRL1, ADGRL2, ADGRL3, ADGRL4, ADGRV1, ADORA1, ADORA2A, ADORA2B, ADORA3, ADRA1A, ADRA1B, ADRA1D, ADRA2A, ADRA2B, ADRB1, ADRB2, ADRB3, AGTR1, AGTR2, APLNR, AVPR1A, AVPR1B, AVPR2, B2M, BDKRB1, BDKRB2, BRS3, C3AR1, C5AR1, C5AR2, CALCR, CALCRL, CASR, CCKAR, CCKBR, CCR1, CCR10, CCR2, CCR3, CCR4, CCR5, CCR6, CCR7, CCR8, CCR9, CCRL2, CELSR1, CELSR2, CELSR3, CHRM1, CHRM2, CHRM3, CHRM4, CHRM5, CMKLR1, CMKLR2, CNR1, CNR2, CRHR1, CRHR2, CX3CR1, CXCR2, CXCR3, CXCR4, CXCR5, CXCR6, CYSLTR1, CYSLTR2, DRD1, DRD2, DRD3, DRD4, DRD5, EDNRA, EDNRB, F2R, F2RL1, F2RL2, F2RL3, FFAR1, FFAR2, FFAR4, FPR1, FPR2, FPR3, FSHR, FZD1, FZD10, FZD2, FZD3, FZD4, FZD5, FZD6, FZD7, FZD8, FZD9, GABBR1, GABBR2, GALR1, GALR2, GALR3, GAPDH, GCGR, GCNT2, GHRHR, GHSR, GIPR, GLP1R, GLP2R, GNRHR, GPBAR1, GPER1, GPR101, GPR12, GPR135, GPR137, GPR137B, GPR141, GPR142, GPR143, GPR146, GPR148, GPR15, GPR150, GPR152, GPR153, GPR160, GPR161, GPR17, GPR171, GPR173, GPR174, GPR18, GPR183, GPR19, GPR20, GPR21, GPR22, GPR25, GPR26, GPR27, GPR3, GPR31, GPR32, GPR34, GPR35, GPR37, GPR37L1, GPR39, GPR4, GPR45, GPR50, GPR52, GPR55, GPR6, GPR61, GPR62, GPR63, GPR65, GPR68, GPR75, GPR78, GPR82, GPR83, GPR84, GPR85, GPR87, GPR88, GPRC5A, GPRC5B, GPRC5C, GPRC5D, GPRC6A, GRM1, GRM2, GRM3, GRM4, GRM5, GRM6, GRM7, GRM8, GRPR, GUSB, HCAR1, HCRTR1, HCRTR2, HDAC3, HMBS, HPRT1, HRH1, HRH2, HRH3, HRH4, HTR1A, HTR1B, HTR1D, HTR1E, HTR1F, HTR2A, HTR2B, HTR2C, HTR4, HTR5A, HTR6, HTR7, IPO8, KISS1R, LANCL1, LANCL2, LGR4, LGR5, LGR6, LHCGR, LONP2, LPAR2, LPAR3, LPAR4, LPAR5, LPAR6, LTB4R, LTB4R2, MAS1, MAS1L, MATK, MC1R, MC2R, MC3R, MC4R, MC5R, MCHR1, MCHR2, MLNR, MMEL1, MRGPRD, MRGPRF, MRGPRG, MRGPRX1, MRGPRX2, MRGPRX3, MRGPRX4, MTNR1A, MTNR1B, NMBR, NMUR1, NMUR2, NPBWR1, NPBWR2, NPFFR1, NPFFR2, NPY1R, NPY2R, NPY5R, NTSR1, NTSR2, OPN1SW, OPN3, OPN4, OPRD1, OPRK1, OPRL1, OPRM1, OR2A4, OR2C3, OR7C2, OXER1, OXGR1, OXTR, P2RY1, P2RY10, P2RY11, P2RY12, P2RY13, P2RY14, P2RY2, P2RY4, P2RY6, P2RY8, PCDH15, PGK1, PHGDH, POLR2A, PPIA, PRLHR, PROKR1, PROKR2, PTAFR, PTGDR, PTGDR2, PTGER1, PTGER2, PTGER3, PTGER4, PTGFR, PTGIR, PTH1R, PTH2R, PTPN22, QRFPR, RARS1, RGR, RHO, RPLP0, RRH, RXFP1, RXFP3, S1PR2, S1PR3, S1PR4, S1PR5, SCTR, SENP3, SMO, SSTR1, SSTR2, SSTR3, SSTR4, SSTR5, SUCNR1, TAAR1, TAAR2, TAAR6, TAAR8, TAAR9, TACR1, TACR2, TACR3, TAS1R1, TBP, TBXA2R, TFRC, TRHR, TSHR, UTS2R, VIPR1, VIPR2, VN1R1, VN1R2, VN1R5, XCR1
Column: pone.0091519.s002.xlsx-Genes_on_Taqman_array-Unnamed_2
Caption: related to GPCRs. The list of genes present on the microarray is presented in **Table S1**  Gene assays present on the GPCR microarray plates and their expression values in five cell types. 381 different assays are present on the GPCR microarray, allowing the analysis of the expression of 356 GPCRs, 14 different housekeeping genes (rRNA 18 s is in quadruplicate) and 11 other genes (among which two genes of the LANCL family). Expression data are presented in four groups. Group I corresponds to GPCRs expressed with Ct values ≤31.5 (138 genes) in at least one of the five cell types, group II to GPCRs expressed at Ct>31.5 in all five cell types, group III to the housekeeping genes (14 genes) and group IV to eleven genes not related to housekeeping genes or GPCRs. In each group, genes are listed in alphabetical order. Expression values are indicated as cycle threshold values (Ct) and as 2∧−Ct * 10∧12 (arbitrary units). The cutoff level was set at Ct ≤31.5 (i.e. expression level ≥329 units). For GPCRs which did not show amplification, Ct values were arbitrarily set at 40.(XLSX)  Click here for additional data file

Genes (363): ACKR5, ACTB, ADCYAP1R1, ADGRA1, ADGRA2, ADGRA3, ADGRB1, ADGRB2, ADGRB3, ADGRD1, ADGRE1, ADGRE2, ADGRE3, ADGRF1, ADGRF3, ADGRF4, ADGRF5, ADGRG1, ADGRG2, ADGRG3, ADGRG4, ADGRG5, ADGRG6, ADGRG7, ADGRL1, ADGRL2, ADGRL3, ADGRL4, ADGRV1, ADORA1, ADORA2A, ADORA2B, ADORA3, ADRA1A, ADRA1B, ADRA1D, ADRA2A, ADRA2B, ADRB1, ADRB2, ADRB3, AGTR1, AGTR2, APLNR, AVPR1A, AVPR1B, AVPR2, B2M, BDKRB1, BDKRB2, BRS3, C3AR1, C5AR1, C5AR2, CALCR, CALCRL, CASR, CCKAR, CCKBR, CCR1, CCR10, CCR2, CCR3, CCR4, CCR5, CCR6, CCR7, CCR8, CCR9, CCRL2, CELSR1, CELSR2, CELSR3, CHRM1, CHRM2, CHRM3, CHRM4, CHRM5, CMKLR1, CMKLR2, CNR1, CNR2, CRHR1, CRHR2, CX3CR1, CXCR2, CXCR3, CXCR4, CXCR5, CXCR6, CYSLTR1, CYSLTR2, DRD1, DRD2, DRD3, DRD4, DRD5, EDNRA, EDNRB, F2R, F2RL1, F2RL2, F2RL3, FFAR1, FFAR2, FFAR4, FPR1, FPR2, FPR3, FSHR, FZD1, FZD10, FZD2, FZD3, FZD4, FZD5, FZD6, FZD7, FZD8, FZD9, GABBR1, GABBR2, GALR1, GALR2, GALR3, GAPDH, GCGR, GCNT2, GHRHR, GHSR, GIPR, GLP1R, GLP2R, GNRHR, GPBAR1, GPER1, GPR101, GPR12, GPR135, GPR137B, GPR141, GPR142, GPR143, GPR146, GPR148, GPR15, GPR150, GPR152, GPR153, GPR160, GPR161, GPR17, GPR171, GPR173, GPR174, GPR18, GPR183, GPR19, GPR20, GPR21, GPR22, GPR25, GPR26, GPR27, GPR3, GPR31, GPR32, GPR34, GPR35, GPR37, GPR37L1, GPR39, GPR4, GPR45, GPR50, GPR52, GPR55, GPR6, GPR61, GPR62, GPR63, GPR65, GPR68, GPR75, GPR78, GPR82, GPR83, GPR84, GPR85, GPR87, GPR88, GPRC5A, GPRC5B, GPRC5C, GPRC5D, GPRC6A, GRM1, GRM2, GRM3, GRM4, GRM5, GRM6, GRM7, GRM8, GRPR, GUSB, HCAR1, HCRTR1, HCRTR2, HDAC3, HMBS, HPRT1, HRH1, HRH2, HRH3, HRH4, HTR1A, HTR1B, HTR1D, HTR1E, HTR1F, HTR2A, HTR2B, HTR2C, HTR4, HTR5A, HTR6, HTR7, IPO8, KISS1R, LANCL1, LANCL2, LGR4, LGR5, LGR6, LHCGR, LONP2, LPAR2, LPAR3, LPAR4, LPAR5, LPAR6, LTB4R, LTB4R2, MAS1, MAS1L, MATK, MC1R, MC2R, MC3R, MC4R, MC5R, MCHR1, MCHR2, MLNR, MRGPRD, MRGPRE, MRGPRF, MRGPRX1, MRGPRX2, MRGPRX3, MRGPRX4, MTNR1A, MTNR1B, NMBR, NMUR1, NMUR2, NPBWR1, NPBWR2, NPFFR1, NPFFR2, NPY1R, NPY2R, NPY5R, NTSR1, NTSR2, OPN1SW, OPN3, OPN4, OPRD1, OPRK1, OPRL1, OPRM1, OR2A4, OR2C3, OR7C2, OXER1, OXGR1, OXTR, P2RY1, P2RY10, P2RY11, P2RY12, P2RY13, P2RY14, P2RY2, P2RY4, P2RY6, P2RY8, PCDH15, PGK1, PHGDH, POLR2A, PPIA, PRLHR, PROKR1, PROKR2, PTAFR, PTGDR, PTGDR2, PTGER1, PTGER2, PTGER3, PTGER4, PTGFR, PTGIR, PTH1R, PTH2R, PTPN22, QRFPR, RARS1, RGR, RHO, RPLP0, RRH, RXFP1, RXFP3, S1PR2, S1PR3, S1PR4, S1PR5, SCTR, SENP3, SLC26A7, SMO, SSTR1, SSTR2, SSTR3, SSTR4, SSTR5, SUCNR1, TAAR1, TAAR2, TAAR5, TAAR6, TAAR8, TAAR9, TACR1, TACR2, TACR3, TAS1R1, TBP, TBXA2R, TFRC, TRHR, TSHR, UTS2R, VIPR1, VIPR2, VN1R1, VN1R2, VN1R5, XCR1
Column: pone.0091519.s002.xlsx-Genes_on_Taqman_array-Unnamed_3; pone.0091519.s002.xlsx-GPCR_expression-Table_S1

Paper: PMC3963860
